Source: Rummagene, which extracts columns of genes from supplementary tables. Genes are given as human symbols even where the study used another organism, and not in the table's order.

Genes (1970): AAAS, AAK1, AAMP, AARS1, AASDHPPT, ABCA13, ABCB1, ABCB4, ABCC4, ABCD3, ABCE1, ABCF1, ABCF2, ABCF3, ABHD14B, ABHD6, ABR, ABRACL, ACAA2, ACACA, ACADL, ACADS, ACADSB, ACADVL, ACAT1, ACLY, ACO1, ACO2, ACOT7, ACOT9, ACOX1, ACP1, ACP2, ACSL1, ACSL4, ACSL5, ACTB, ACTBL2, ACTC1, ACTG1, ACTL6A, ACTN1, ACTN4, ACTR1A, ACTR2, ACTR3, ACYP1, ADGRL2, ADH5, ADH7, ADI1, ADK, ADPRH, ADRM1, ADSL, ADSS2, AGA, AGFG1, AHCY, AHCYL2, AHNAK, AHNAK2, AHSA1, AIFM1, AIMP1, AIMP2, AIP, AK2, AK3, AK4, AKAP8, AKAP9, AKR1A1, AKR1B1, AKR1B10, AKR1B15, AKT1, ALAD, ALB, ALCAM, ALDH2, ALDH7A1, ALDH9A1, ALDOA, ALDOC, ALYREF, AMPD2, ANK3, ANKRD17, ANKRD50, ANKRD62, ANLN, ANP32A, ANP32E, ANXA1, ANXA11, ANXA2, ANXA4, ANXA5, ANXA6, ANXA7, ANXA8, AP1B1, AP1G1, AP1M1, AP2A1, AP2A2, AP2B1, AP2M1, AP3D1, AP3M1, APBB1IP, APEX1, API5, APMAP, APOO, APPL1, APRT, AQR, ARCN1, ARF3, ARF4, ARF5, ARF6, ARFGAP1, ARFGAP2, ARFIP1, ARHGAP1, ARHGAP35, ARHGAP5, ARHGDIA, ARHGEF12, ARHGEF2, ARIH1, ARL1, ARL2, ARL3, ARL6IP1, ARL8B, ARMC8, ARPC1B, ARPC2, ARPC3, ARPC4, ARPC5, ARPC5L, ARPP19, ASPH, ATAD1, ATAD3B, ATG3, ATIC, ATL3, ATM, ATP1A1, ATP1A2, ATP2A2, ATP2B1, ATP5F1A, ATP5F1B, ATP5F1C, ATP5F1E, ATP5ME, ATP5MG, ATP5PF, ATP6V0A1, ATP6V0D1, ATP6V1A, ATP6V1B2, ATP6V1C1, ATP6V1D, ATP6V1E1, ATP6V1G1, ATP6V1H, ATRIP, ATXN10, ATXN2, ATXN2L, BABAM1, BAG3, BAG6, BAIAP2, BANF1, BASP1, BCAP31, BCAS2, BCCIP, BCLAF1, BDH1, BLMH, BLVRA, BLVRB, BOLA3, BOP1, BPGM, BRCC3, BROX, BTF3, BUB3, BUD31, BYSL, BZW1, BZW2, C11orf68, CAB39, CACNA2D1, CACYBP, CAD, CALD1, CALM1, CALR, CALR3, CALU, CAMK1, CAMK2D, CAMK2G, CAND1, CANX, CAP1, CAPG, CAPN1, CAPN2, CAPNS1, CAPRIN1, CAPZA1, CAPZA2, CAPZB, CARHSP1, CARM1, CARMIL1, CARS1, CASK, CASP3, CASP6, CASP7, CAST, CAT, CAV1, CAVIN1, CAVIN3, CBFB, CBR1, CBX3, CCAR1, CCAR2, CCDC134, CCDC175, CCDC25, CCDC47, CCDC93, CCS, CCT2, CCT3, CCT4, CCT5, CCT6A, CCT7, CCT8, CD2AP, CD2BP2, CD44, CD81, CDC16, CDC37, CDC42, CDC5L, CDK1, CDK11B, CDK2, CDK3, CDK4, CDK5, CDK6, CDV3, CELF1, CFAP20, CFL1, CFL2, CHD4, CHERP, CHID1, CHMP1B, CHMP3, CHMP4B, CHMP5, CHORDC1, CHP1, CHTF8, CHUK, CIAPIN1, CISD2, CKAP4, CKAP5, CLASP2, CLIC1, CLIC4, CLINT1, CLIP1, CLPP, CLTA, CLTB, CLTC, CLUH, CMAS, CMPK1, CMTR1, CNBP, CNDP2, CNN2, CNN3, CNOT1, CNOT11, CNPY2, CNPY3, CNPY4, CNRIP1, COG7, COL12A1, COL5A2, COLEC12, COLGALT1, COMMD3, COMMD9, COPA, COPB1, COPB2, COPG1, COPG2, COPS2, COPS3, COPS4, COPS5, COPS6, COPS7A, COPS8, COPZ1, CORO1B, CORO1C, CORO6, CORO7, COX5A, COX6C, CPD, CPNE1, CPNE3, CPOX, CPSF3, CPSF6, CPSF7, CPT1A, CPT2, CRELD1, CRIP1, CRIP2, CRK, CRKL, CRTAP, CRYZ, CS, CSDE1, CSE1L, CSNK2A1, CSNK2A2, CSNK2B, CSRP1, CSTF1, CSTF2, CSTF3, CTBP2, CTNNA1, CTNNBL1, CTNND1, CTPS1, CTPS2, CTSD, CTSZ, CTTN, CTTNBP2NL, CUL1, CUL2, CUL3, CUL4B, CUL5, CUL7, CYB5A, CYB5R3, CYCS, CYFIP1, CYP51A1, CYRIB, DAB2, DAD1, DARS1, DARS2, DBN1, DBNL, DCAF1, DCAF8, DCDC1, DCP1A, DCPS, DCTN1, DCTN2, DCTN6, DCUN1D1, DCXR, DDB1, DDI2, DDOST, DDX1, DDX17, DDX19B, DDX20, DDX21, DDX23, DDX27, DDX39A, DDX39B, DDX3X, DDX42, DDX46, DDX5, DDX6, DEF6, DEPTOR, DERA, DESI1, DGCR8, DHFR2, DHRS7, DHX15, DHX16, DHX29, DHX30, DHX36, DHX38, DHX8, DHX9, DIP2B, DIS3, DLAT, DLD, DLST, DNAJA1, DNAJA2, DNAJB1, DNAJB11, DNAJB6, DNAJC10, DNAJC2, DNAJC3, DNAJC5, DNAJC7, DNAJC8, DNM1L, DNM2, DNMT1, DOCK1, DOCK7, DPM1, DPP3, DPY30, DPYSL2, DR1, DRAP1, DRG1, DRG2, DSC1, DSCC1, DSTN, DTD2, DUS3L, DYNC1H1, DYNC1I2, DYNC1LI1, DYNC1LI2, DYNLL1, DYNLL2, DYNLRB2, DYNLT1, ECPAS, EDC4, EDEM3, EDF1, EEA1, EEF1A1, EEF1A2, EEF1B2, EEF1D, EEF1E1, EEF1G, EEF2, EEF2K, EFHD2, EFL1, EFR3A, EFTUD2, EHD1, EHD2, EHD4, EIF1, EIF1AD, EIF1AX, EIF2B1, EIF2B2, EIF2B3, EIF2B4, EIF2B5, EIF2S1, EIF2S2, EIF2S3, EIF3A, EIF3B, EIF3CL, EIF3D, EIF3E, EIF3F, EIF3G, EIF3H, EIF3I, EIF3J, EIF3K, EIF3L, EIF3M, EIF4A1, EIF4A2, EIF4A3, EIF4B, EIF4E, EIF4EBP1, EIF4G1, EIF4G2, EIF4H, EIF5, EIF5A, EIF5B, EIF6, ELAVL1, ELMO2, ELOB, ELOC, ELP1, ELP2, ELP3, EMC1, EMC8, EML2, EML4, ENAH, ENO1, ENO3, EPB41L2, EPDR1, EPHA2, EPHX1, EPM2AIP1, EPRS1, EPS15, EPS15L1, EPS8, ERAL1, ERC1, ERCC1, ERGIC1, ERGIC2, ERGIC3, ERH, ERLIN1, ERO1A, ERP44, ESD, ESPNL, ESYT1, ETF1, ETFDH, ETHE1, EWSR1, EXOC3, EXOC4, EXOC6B, EXOSC2, EXOSC3, EXOSC7, EZR, F8, FAF1, FAF2, FAM107B, FAM114A1, FAM120A, FAM25C, FAM76B, FAR1, FARSA, FARSB, FASN, FAU, FBL, FCHO2, FCSK, FEN1, FERMT2, FGF14, FH, FHL1, FHL2, FKBP10, FKBP1A, FKBP2, FKBP3, FKBP4, FKBP5, FKBP8, FKBP9, FLII, FLNA, FLNB, FLOT1, FLOT2, FNTA, FTH1, FTSJ1, FUBP1, FUBP3, FUNDC2, FUS, FXR1, G3BP1, G3BP2, G6PD, GABARAPL2, GAK, GALE, GALK1, GALNT7, GANAB, GAPDH, GAPDHS, GAPVD1, GARS1, GART, GBF1, GCLM, GCN1, GDE1, GDI2, GET3, GFM1, GFPT1, GFUS, GGA1, GGCT, GIGYF2, GIT1, GIT2, GLG1, GLO1, GLRX3, GLRX5, GLS, GLUD1, GMFG, GMPPB, GMPS, GNA11, GNAI2, GNAI3, GNAO1, GNAS, GNB1, GNB2, GNB3, GNG12, GNG5, GNL1, GOLIM4, GORASP2, GOSR2, GOT1, GOT2, GPAM, GPATCH11, GPD2, GPHN, GPI, GPS1, GPX1, GPX8, GRB2, GRK2, GRPEL1, GRSF1, GRWD1, GSK3B, GSN, GSPT1, GSR, GSS, GSTA4, GSTM1, GSTM3, GSTM4, GTF2F1, GTF2H2, GTF2I, GTF3C3, GTPBP1, GTPBP4, GUF1, GULP1, GYG1, GYS1, H1-0, H1-2, H2AC19, H2BC12, H3C12, H4C16, H6PD, HACD3, HACL1, HADH, HADHA, HADHB, HAGH, HARS1, HAT1, HBS1L, HCFC1, HDAC1, HDAC2, HDDC3, HDGF, HDGFL2, HDLBP, HEATR3, HECTD1, HERC4, HGS, HIBADH, HIKESHI, HINT1, HK1, HK2, HM13, HMBS, HMGA1, HMGB1, HMGB2, HMOX2, HMSD, HNRNPA0, HNRNPA1, HNRNPA2B1, HNRNPA3, HNRNPAB, HNRNPD, HNRNPDL, HNRNPF, HNRNPH1, HNRNPK, HNRNPL, HNRNPLL, HNRNPM, HNRNPR, HNRNPU, HNRNPUL1, HNRNPUL2, HOOK3, HP1BP3, HPCAL1, HPRT1, HSD17B10, HSD17B12, HSD17B13, HSD17B4, HSD17B8, HSP90AA1, HSP90AB1, HSP90B1, HSPA1L, HSPA2, HSPA4, HSPA5, HSPA8, HSPA9, HSPB1, HSPB8, HSPBP1, HSPD1, HSPE1, HSPH1, HYI, HYOU1, HYPK, IARS1, IARS2, IDE, IDH1, IDH2, IDH3A, IDH3B, IDH3G, IER3IP1, IFITM3, IGF2BP2, ILF2, ILF3, ILK, ILKAP, IMMT, IMPA1, IMPDH1, IMPDH2, INTS11, INTS7, IPO11, IPO5, IPO7, IPO9, IQGAP1, IQGAP2, IRF2BPL, ISCU, ISOC1, IST1, ISY1, ISYNA1, ITGA5, ITGAD, ITGB1, ITPA, ITPR3, IVD, JPT2, KANK2, KARS1, KATNB1, KCNAB2, KDM1A, KHDRBS1, KHSRP, KIAA1210, KIF2A, KIF3A, KIF4B, KIF5B, KLC1, KLHL27, KPNA2, KPNA3, KPNA4, KPNA5, KPNB1, KRT1, KRT10, KRT14, KRT2, KRT6A, KRT9, KTN1, KYAT3, LAMB1, LAMC1, LAMP1, LAMTOR1, LAMTOR2, LAMTOR5, LANCL1, LAP3, LARP1, LARP1B, LARP7, LARS1, LASP1, LDHA, LDHB, LDHC, LEO1, LETM1, LGALS1, LGALS3, LGMN, LIG1, LIMA1, LIMS1, LMAN1, LMAN2, LMNA, LNPEP, LOC102724023, LONP1, LPL, LPP, LRCH3, LRP1, LRPAP1, LRRC40, LRRC47, LRRC59, LRRFIP2, LSG1, LSM1, LSM12, LSM2, LSM3, LSM4, LSM6, LSM8, LTA4H, LTV1, LUC7L2, LUC7L3, LYAR, LYPLA2, M6PR, MACF1, MACROD1, MAGOHB, MAN1A1, MAN2A1, MAN2C1, MANF, MAP1B, MAP1LC3B2, MAP2K1, MAP2K2, MAP4, MAP4K4, MAPK1, MAPK14, MAPK3, MAPRE1, MAPT, MARS1, MAT2A, MATK, MBNL1, MCFD2, MCM2, MCM3, MCM4, MCM5, MCM6, MCM7, MCMBP, MCTS2, MDH1, MDH2, ME2, MED18, MED24, MEMO1, MESD, METAP2, MFAP1, MICAL1, MIPEP, MIX23, MLEC, MMUT, MNAT1, MOB1B, MORC2, MPI, MRPL12, MRPL17, MRPL44, MRPL48, MRPS17, MRPS18A, MRPS35, MRTO4, MSN, MSTO1, MTA1, MTA2, MTAP, MTCH2, MTHFD1, MTHFD1L, MTHFD2, MTOR, MTPN, MTREX, MTX1, MVP, MYADM, MYCBP, MYG1, MYH10, MYH14, MYH9, MYL12B, MYL6, MYO18A, MYO1C, MYO1E, MYO6, MYOF, NAA10, NAA15, NAA25, NAA35, NAA50, NACA, NAE1, NAGK, NAMPT, NANS, NAP1L1, NAP1L4, NAPA, NAPG, NARS1, NASP, NAXE, NCAM1, NCAPD2, NCAPG, NCBP1, NCEH1, NCKAP1, NCLN, NDUFS1, NDUFS3, NDUFS4, NDUFV1, NDUFV2, NEDD4, NEDD4L, NEDD8, NEK7, NELFA, NELFE, NENF, NFIA, NFKB1, NFS1, NFU1, NHERF1, NIBAN2, NIP7, NIPSNAP1, NIT2, NLE1, NME1, NME2, NMT1, NNT, NOB1, NOC2L, NONO, NOP2, NOP56, NOP58, NOSIP, NPEPPS, NPLOC4, NPM1, NPM3, NPTN, NRAS, NRBP1, NRDC, NSF, NSFL1C, NSUN2, NT5C2, NT5DC2, NTAQ1, NTMT1, NUCKS1, NUCLEOLIN, NUDC, NUDCD3, NUDT21, NUP155, NUP93, NUTF2, NXN, OCIAD1, OGDH, OGT, OLA1, OPA1, ORMDL2, OSBP, OSBPL10, OSBPL9, OSGEP, OSTC, OSTF1, OTUB1, OXCT1, OXSR1, P3H1, P4HA1, P4HB, PA2G4, PABPC1, PABPC4, PABPN1, PACSIN2, PAFAH1B2, PAFAH1B3, PAICS, PAK2, PALLD, PALM, PAPSS1, PARD6B, PARK7, PARP1, PARVA, PAWR, PCBP1, PCBP2, PCBP3, PCCA, PCCB, PCK2, PCMT1, PCNA, PCNP, PCYT1B, PDAP1, PDCD10, PDCD5, PDCD6, PDCD6IP, PDE6D, PDHA1, PDHB, PDIA3, PDIA4, PDIA5, PDIA6, PDK3, PDLIM1, PDLIM5, PDLIM7, PDPK1, PDS5A, PDS5B, PDXDC1, PEA15, PEBP1, PEPD, PES1, PEX11B, PFAS, PFDN1, PFDN2, PFDN5, PFDN6, PFKL, PFKM, PFKP, PFN1, PFN2, PGAM1, PGAM4, PGD, PGK1, PGLS, PGM1, PGM2, PGM3, PGRMC1, PGRMC2, PHAX, PHB1, PHB2, PHF5A, PHGDH, PICALM, PIK3CB, PIN1, PIN4, PIR, PITPNA, PITPNB, PITRM1, PKM, PLA2G15, PLA2G4A, PLAA, PLBD2, PLCG1, PLCH1, PLEC, PLIN3, PLOD1, PLOD2, PLOD3, PLPBP, PLRG1, PLS3, PLXNB2, PMM2, PMPCA, PMPCB, PNP, PNPT1, POFUT1, POFUT2, POFUT4, POLB, POLD1, POLD2, POLDIP2, POLE3, POLR1C, POLR2A, POLR2B, POLR2H, POLR3B, POMP, POTEJ, POU5F2, PPA1, PPAT, PPFIA1, PPIA, PPIB, PPIC, PPID, PPIE, PPIF, PPIH, PPIL1, PPIL4, PPIP5K2, PPM1G, PPME1, PPP1CA, PPP1CB, PPP1R12A, PPP1R7, PPP1R8, PPP2CB, PPP2R1A, PPP2R1B, PPP2R2A, PPP2R5D, PPP3CA, PPP3CB, PPP3R1, PPP5C, PPP6C, PPP6R3, PRC1, PRDX1, PRDX2, PRDX3, PRDX4, PRDX5, PRDX6, PREP, PRKAA1, PRKAB1, PRKACA, PRKAR1A, PRKAR2B, PRKCA, PRKCSH, PRKRA, PRMT1, PRMT5, PRP4K, PRPF19, PRPF31, PRPF38B, PRPF4, PRPF6, PRPF8, PRPS1, PRPS2, PRPSAP1, PRRC2C, PSAP, PSAT1, PSIP1, PSMA1, PSMA2, PSMA3, PSMA4, PSMA5, PSMA6, PSMA7, PSMB1, PSMB2, PSMB3, PSMB4, PSMB5, PSMB6, PSMB7, PSMB8, PSMC1, PSMC2, PSMC3, PSMC4, PSMC5, PSMC6, PSMD1, PSMD10, PSMD11, PSMD12, PSMD13, PSMD2, PSMD3, PSMD4, PSMD5, PSMD6, PSMD7, PSMD8, PSMD9, PSME1, PSME2, PSME3, PSME4, PSMG2, PSMG3, PSPC1, PTBP1, PTGES3, PTGR1, PTGR3, PTGS2, PTK2, PTK2B, PTMA, PTP4A1, PTPN1, PTPN11, PTRH2, PUF60, PURB, PUS1, PXDN, PYCR1, PYGB, QARS1, QDPR, QKI, QTGAL, QTRT1, RAB10, RAB11B, RAB13, RAB14, RAB18, RAB1A, RAB1B, RAB21, RAB2A, RAB34, RAB3GAP1, RAB3GAP2, RAB5B, RAB5C, RAB6A, RAB7A, RABGAP1, RABIF, RAC1, RACGAP1, RACK1, RAD23B, RAD9A, RAE1, RAI14, RALB, RAN, RANBP1, RANBP2, RANBP3, RANGAP1, RAP1A, RAP1B, RAP1GDS1, RARS1, RAVER1, RBBP4, RBBP5, RBBP7, RBM12, RBM14, RBM25, RBM39, RBM8A, RBMS1, RBMX, RBPMS, RBX1, RCC2, RCN1, RCN2, RCN3, RDX, REEP5, RELA, REPS1, REXO2, RFC3, RFC4, RFC5, RHEB, RHOA, RHOG, RIN2, RING1, RIOX2, RNF114, RNMT, RNPEP, RO60, ROCK2, ROMO1, RP2, RPA1, RPA2, RPA3, RPE, RPIA, RPL10, RPL10A, RPL11, RPL12, RPL13, RPL13A, RPL14, RPL15, RPL17, RPL18, RPL18A, RPL19, RPL21, RPL22, RPL23, RPL23A, RPL24, RPL26, RPL27, RPL27A, RPL28, RPL3, RPL30, RPL31, RPL32, RPL34, RPL35, RPL35A, RPL36, RPL36A, RPL37A, RPL38, RPL39, RPL4, RPL5, RPL6, RPL7, RPL7A, RPL8, RPLP0, RPLP1, RPLP2, RPN1, RPN2, RPP30, RPRD1B, RPS10, RPS11, RPS12, RPS13, RPS14, RPS15, RPS15A, RPS16, RPS17, RPS18, RPS19, RPS2, RPS20, RPS21, RPS23, RPS24, RPS25, RPS26, RPS27, RPS27A, RPS27L, RPS28, RPS29, RPS3, RPS3A, RPS4X, RPS5, RPS6, RPS6KA3, RPS7, RPS8, RPS9, RPSA, RRAGB, RRAGD, RRAS2, RRBP1, RRM1, RRM2, RRP12, RSU1, RTCA, RTCB, RTN3, RTRAF, RUVBL1, RUVBL2, RWDD1, RWDD2A, RWDD4, S100A10, S100A11, S100A13, S100A4, S100A6, SACM1L, SACS, SAE1, SAMHD1, SAR1A, SARNP, SARS1, SART1, SART3, SAT2, SBDS, SCAMP1, SCAMP3, SCCPDH, SCFD1, SCP2, SCPEP1, SCRIB, SDF2L1, SDHA, SDHAF2, SDHB, SEC11A, SEC13, SEC22B, SEC23A, SEC23B, SEC23IP, SEC24A, SEC24B, SEC24C, SEC24D, SEC31A, SEC61A1, SEC61B, SEC62, SEC63, SEL1L, SEPHS1, SEPHS2, SEPTIN11, SEPTIN2, SEPTIN5, SEPTIN6, SEPTIN7, SEPTIN8, SEPTIN9, SERBP1, SERPINB1, SERPINB8, SERPINH1, SET, SETD3, SETD7, SF1, SF3A1, SF3A2, SF3A3, SF3B1, SF3B2, SF3B3, SF3B5, SF3B6, SFPQ, SGPL1, SGSH, SGTA, SH3BGRL, SH3BGRL3, SH3GL1, SH3GLB1, SH3GLB2, SH3PXD2A, SHC1, SHMT1, SHMT2, SIL1, SIN3A, SKIC8, SKP1, SLC25A1, SLC25A12, SLC25A3, SLC25A5, SLC2A1, SLC35F6, SLC3A2, SLC44A1, SLC6A11, SLK, SMAD9, SMAP2, SMARCA4, SMARCA5, SMARCC1, SMC1A, SMC2, SMC3, SMC4, SMCHD1, SMS, SMU1, SNAP23, SNAPIN, SND1, SNF8, SNRNP200, SNRNP40, SNRNP70, SNRPA, SNRPA1, SNRPB, SNRPC, SNRPD1, SNRPD2, SNRPD3, SNRPE, SNRPF, SNTB2, SNU13, SNUPN, SNX1, SNX12, SNX2, SNX27, SNX3, SNX30, SNX33, SNX4, SNX5, SNX6, SNX9, SOD2, SORBS1, SPAG9, SPARC, SPCS2, SPRR1B, SPTAN1, SPTBN1, SQLE, SRI, SRM, SRP54, SRP68, SRP72, SRPRB, SRRM1, SRSF1, SRSF11, SRSF2, SRSF3, SRSF5, SRSF6, SRSF7, SSB, SSR1, SSR3, SSR4, SSRP1, ST13, ST3GAL1, STAM, STAMBP, STAT3, STAT5B, STAT6, STAU1, STIM1, STIP1, STK24, STK3, STK38, STK39, STMN1, STRAP, STRN, STT3A, STUB1, STX12, STXBP1, STYK1, SUB1, SUCLA2, SUCLG1, SUCLG2, SUGT1, SUMF2, SUMO2, SUPT16H, SUPT4H1, SUPT5H, SUPT6H, SURF4, SWAP70, SYNCRIP, SYNJ2BP, SYPL1, TAF3, TAGLN2, TALDO1, TANC2, TAOK2, TARDBP, TARS1, TARS3, TAT, TAX1BP1, TBC1D15, TBC1D24, TBC1D8, TBCA, TBCD, TBCEL, TBL1X, TBL2, TBXAS1, TCERG1, TCP1, TECR, TFIP11, TFRC, TGM2, THOP1, THRAP3, THUMPD1, TIMM13, TIMM44, TIMM50, TIMM8A, TIMM9, TIPRL, TJP1, TJP2, TJP3, TKFC, TKT, TLN1, TLN2, TM6SF2, TM9SF2, TM9SF3, TMBIM6, TMC1, TMCO1, TMED10, TMED7, TMED9, TMEM258, TMEM263, TMEM43, TMEM65, TMLHE, TMOD2, TMOD3, TMPO, TMSB10, TMSB4X, TMX3, TMX4, TNPO1, TNPO3, TOMM34, TOMM70, TOP1, TOP2A, TOR1A, TOR1B, TPD52L2, TPI1, TPM2, TPM3, TPM4, TPP2, TPT1, TRA2A, TRA2B, TRABD, TRAP1, TRAPPC3, TRIM28, TRIM33, TRIM47, TRIOBP, TRIP13, TRMT112, TRMT2A, TRPC4, TSC22D1, TSFM, TSG101, TSLIG1, TSLIG3A, TSLIG3B, TSN, TST, TTC1, TTLL12, TUBA1A, TUBA1B, TUBAL3, TUBB, TUBB3, TUBB4A, TUBB6, TUBG1, TUFM, TWF1, TWF2, TWSG1, TXN, TXN2, TXNDC12, TXNDC5, TXNL1, TXNRD1, TYMS, U2AF2, U2SURP, UAP1, UAP1L1, UBA1, UBA2, UBA3, UBA5, UBA6, UBAP2, UBAP2L, UBE2D3, UBE2G1, UBE2H, UBE2I, UBE2J1, UBE2K, UBE2L3, UBE2M, UBE2N, UBE2O, UBE2R2, UBE2V1, UBE2Z, UBE3A, UBL4A, UBL5, UBQLN1, UBQLN2, UBQLN4, UBR4, UBXN7, UCHL3, UCHL5, UCK1, UFD1, UFL1, UGDH, UGGT1, UGP2, UMPS, UNC45A, UPF1, UPRT, UQCC2, USO1, USP10, USP14, USP15, USP4, USP47, USP5, USP7, USP9X, UTRN, VAC14, VAMP3, VAMP8, VAPA, VAPB, VARS1, VAT1, VBP1, VCL, VCP, VDAC1, VDAC2, VDAC3, VIM, VKORC1L1, VPS11, VPS13C, VPS16, VPS25, VPS26A, VPS26B, VPS26C, VPS29, VPS35, VPS35L, VPS45, VPS4A, VTA1, VWA5A, VWA8, WARS1, WASHC4, WASHC5, WASL, WBP11, WDR1, WDR12, WDR26, WDR5, WDR77, WDR81, WIPI2, WRNIP1, XAB2, XPNPEP1, XPO1, XPO5, XPO7, XPOT, XRN2, XXYLT1, YAP1, YARS1, YBX1, YBX3, YES1, YKT6, YTHDF2, YWHAB, YWHAE, YWHAG, YWHAH, YWHAQ, YWHAZ, YY1, ZC3H15, ZCCHC8, ZGPAT, ZMPSTE24, ZNF207, ZNG1F
Column: aging-16-205713-s003.xlsx-Proteins-Unnamed_1

Genes (1966): AAAS, AAK1, AAMDC, AARS1, AASDHPPT, ABCB4, ABCB7, ABCC4, ABCD3, ABCE1, ABCF1, ABCF2, ABHD14B, ABHD6, ABI1, ABR, ABRACL, ABRAXAS2, ACAA2, ACACA, ACACB, ACADL, ACADS, ACADSB, ACADVL, ACAT1, ACLY, ACO1, ACO2, ACOT7, ACOT9, ACOX1, ACP1, ACSL1, ACSL4, ACTB, ACTBL2, ACTC1, ACTG1, ACTL6A, ACTN1, ACTN4, ACTR1A, ACTR2, ACTR3, ADD1, ADGRL2, ADH5, ADH7, ADPRH, ADPRS, ADRM1, ADSL, ADSS2, AFAP1, AGA, AGPS, AGRN, AHCY, AHCYL1, AHNAK, AHSA1, AIFM1, AIMP1, AIMP2, AIP, AK2, AK3, AK4, AKR1A1, AKR1B1, AKR1B10, AKR1B15, AKR7A2, AKT1, ALAD, ALB, ALCAM, ALDH2, ALDH7A1, ALDH9A1, ALDOA, ALDOC, ALG5, ALYREF, AMPD2, ANAPC1, ANAPC7, ANKRD50, ANP32A, ANP32B, ANP32E, ANXA1, ANXA11, ANXA2, ANXA3, ANXA4, ANXA5, ANXA6, ANXA7, ANXA8, AP1B1, AP1G1, AP1M1, AP2A1, AP2A2, AP2B1, AP2M1, AP2S1, AP3M1, AP3S1, APBB1IP, APEX1, API5, APMAP, APOO, APPL1, APRT, ARCN1, ARF3, ARF4, ARF5, ARF6, ARFGAP1, ARHGAP1, ARHGAP18, ARHGAP29, ARHGDIA, ARHGEF2, ARIH1, ARL1, ARL2, ARL3, ARL8B, ARPC1B, ARPC2, ARPC3, ARPC4, ARPC5, ARPC5L, ARPP19, ARSG, ASCC3, ASF1A, ASNS, ATAD1, ATAD3A, ATAD3B, ATG5, ATIC, ATL3, ATM, ATP1A1, ATP1A2, ATP2A2, ATP2B2, ATP5F1A, ATP5F1B, ATP5F1C, ATP5ME, ATP5PD, ATP6V1A, ATP6V1B2, ATP6V1D, ATP6V1E1, ATP6V1G1, ATP6V1H, ATXN10, ATXN2, ATXN2L, B4GALT7, BABAM1, BABAM2, BAG3, BAG6, BAIAP2, BANF1, BCAP31, BCAR1, BCAS2, BCCIP, BCKDHB, BDH1, BIN1, BIRC6, BLMH, BLVRA, BLVRB, BPHL, BRD3, BRK1, BROX, BTF3, BTF3L4, BUB3, BYSL, BZW1, BZW2, C11orf68, C12orf57, CAB39, CACNA2D1, CACYBP, CAD, CALD1, CALM1, CALR, CALR3, CALU, CAMK1, CAMK2D, CAMK2G, CAMKK2, CAND1, CANX, CAP1, CAPG, CAPN1, CAPNS1, CAPRIN1, CAPZA1, CAPZA2, CAPZB, CARHSP1, CARM1, CASP3, CAT, CAV1, CAVIN1, CAVIN3, CBR1, CBX3, CCAR1, CCAR2, CCDC134, CCDC175, CCDC25, CCDC43, CCDC6, CCNY, CCT2, CCT3, CCT4, CCT5, CCT6A, CCT7, CCT8, CD2AP, CD44, CD81, CDC16, CDC23, CDC27, CDC37, CDC42, CDC5L, CDC73, CDK1, CDK11B, CDK2, CDK4, CDK5, CDK5RAP3, CDK6, CDK7, CDV3, CELF1, CEP170, CFAP20, CFDP1, CFL1, CFL2, CHD4, CHMP3, CHMP4B, CHMP5, CHP1, CHTF8, CIAO2B, CIAPIN1, CISD2, CISD3, CKAP4, CKAP5, CLASP2, CLIC1, CLIC4, CLINT1, CLIP1, CLPB, CLPP, CLTA, CLTB, CLTC, CLUH, CMPK1, CMTR1, CNBP, CNDP2, CNN2, CNN3, CNOT1, CNOT12, CNPY3, CNPY4, CNRIP1, COG3, COG6, COLGALT1, COMMD7, COMMD9, COPA, COPB1, COPB2, COPE, COPG1, COPG2, COPS2, COPS3, COPS4, COPS5, COPS6, COPS7A, COPS8, COPZ1, COQ9, CORO1B, CORO1C, CORO6, CORO7, COX5A, COX6C, COX7C, COXFA4, CPNE1, CPNE3, CPOX, CPSF3, CPSF6, CPSF7, CPT1A, CPT2, CRAT, CRELD1, CRIP1, CRIP2, CRK, CRKL, CRTAP, CRTC2, CRYZ, CS, CSDE1, CSE1L, CSNK1A1, CSNK2A1, CSNK2A2, CSNK2B, CSRP1, CSTF1, CSTF2, CSTF3, CTBP1, CTBP2, CTNNBL1, CTNND1, CTPS1, CTR9, CTSD, CTSZ, CTTN, CUL1, CUL2, CUL3, CUL4A, CUL4B, CUL5, CWC22, CYB5A, CYB5R1, CYB5R3, CYCS, CYFIP1, CYP20A1, CYP2D7, CYP2U1, CYRIB, DAD1, DAP3, DARS1, DAZAP1, DBN1, DCAKD, DCP1A, DCPS, DCTN1, DCTN2, DCTN3, DCTN4, DCUN1D1, DCXR, DDB1, DDI2, DDOST, DDTL, DDX1, DDX17, DDX18, DDX19B, DDX21, DDX23, DDX27, DDX39B, DDX3X, DDX42, DDX46, DDX5, DDX55, DDX6, DEK, DEPTOR, DERA, DGCR8, DHFR2, DHODH, DHX15, DHX29, DHX30, DHX36, DHX38, DHX8, DHX9, DIAPH1, DIP2C, DLAT, DLD, DLG1, DLG5, DLST, DNAJA1, DNAJA2, DNAJB1, DNAJB11, DNAJC10, DNAJC11, DNAJC13, DNAJC2, DNAJC3, DNAJC5, DNAJC7, DNAJC8, DNM1L, DNM2, DNMT1, DNPEP, DNPH1, DOCK1, DOCK7, DPM1, DPP3, DPY30, DPYSL2, DR1, DRG1, DRG2, DSCC1, DSTN, DTYMK, DUS3L, DUSP3, DUT, DUX5, DYNC1H1, DYNC1I2, DYNC1LI1, DYNLL1, DYNLT1, ECD, ECPAS, EDC3, EDC4, EDF1, EEA1, EEF1A1, EEF1A2, EEF1B2, EEF1D, EEF1E1, EEF1G, EEF2, EFHD2, EFL1, EFTUD2, EHD1, EHD2, EHD4, EIF1, EIF1AY, EIF2B1, EIF2B2, EIF2B3, EIF2B4, EIF2D, EIF2S1, EIF2S2, EIF2S3, EIF3A, EIF3B, EIF3CL, EIF3D, EIF3E, EIF3F, EIF3G, EIF3H, EIF3I, EIF3J, EIF3K, EIF3L, EIF3M, EIF4A1, EIF4A2, EIF4A3, EIF4B, EIF4E, EIF4E2, EIF4G1, EIF4G2, EIF4H, EIF5, EIF5A, EIF5B, EIF6, EIPR1, ELAVL1, ELMO2, ELOB, ELOC, ELP1, ELP3, EMC1, EMC3, EMC8, EML2, EML4, ENAH, ENDOG, ENO1, ENO2, ENO3, EPB41L2, EPHX1, EPM2AIP1, EPN3, EPRS1, EPS15, EPS15L1, EPS8, ERAP1, ERC1, ERCC1, ERGIC1, ERGIC2, ERH, ERLEC1, ERLIN1, ERMP1, ERO1A, ERP44, ESD, ESYT1, ETF1, ETFDH, ETHE1, EWSR1, EXOC2, EXOC6B, EXOSC6, EYA3, EZR, F8, FAAH, FAF2, FAM114A1, FAM120A, FAR1, FARSA, FARSB, FASN, FAU, FBL, FCHO2, FCSK, FDXR, FEN1, FERMT2, FH, FHIP2A, FHL1, FHL2, FIGNL1, FIP1L1, FKBP10, FKBP14, FKBP1A, FKBP3, FKBP4, FKBP9, FLII, FLNA, FLNB, FLOT1, FLOT2, FNTA, FRG1, FTH1, FUBP1, FUBP3, FUNDC2, FUS, FXN, FXR1, FXR2, G3BP1, G3BP2, G6PD, GAA, GABARAPL2, GALK1, GALNT2, GALNT7, GANAB, GAPDH, GAPDHS, GAPVD1, GARS1, GART, GATAD2B, GCLM, GCN1, GDE1, GDI1, GDI2, GET3, GFM1, GFPT1, GGA1, GGT7, GIGYF2, GINS3, GINS4, GIT1, GLA, GLG1, GLO1, GLOD4, GLRX3, GLRX5, GLS, GLUD1, GMDS, GMFB, GMPPA, GMPPB, GMPR2, GMPS, GNA13, GNAI2, GNAO1, GNAQ, GNAS, GNB1, GNB2, GNB4, GNG10, GNG12, GNG5, GNL1, GNS, GOLIM4, GOLPH3, GOLT1B, GOSR2, GOT1, GOT2, GPATCH11, GPC1, GPD1L, GPD2, GPHN, GPI, GPKOW, GPS1, GRB2, GRK2, GRPEL1, GRSF1, GSK3A, GSN, GSPT1, GSR, GSS, GSTA4, GSTM1, GSTM3, GSTM4, GSTO1, GTF2B, GTF2F2, GTPBP1, GTPBP4, GYG1, GYS1, H1-10, H1-2, H2AC19, H2BC12, H3C12, H4C16, HACD3, HACL1, HADH, HADHA, HADHB, HAGH, HAPSTR1, HARS1, HAT1, HCFC1, HDAC1, HDAC2, HDDC2, HDDC3, HDGF, HDGFL2, HDLBP, HEATR3, HEATR4, HECTD1, HERC4, HGS, HIBADH, HIKESHI, HINT1, HIP1, HIP1R, HK1, HK2, HM13, HMGA1, HMGB1, HMGB2, HMOX2, HNRNPA1, HNRNPA2B1, HNRNPA3, HNRNPAB, HNRNPC, HNRNPD, HNRNPDL, HNRNPF, HNRNPH1, HNRNPK, HNRNPL, HNRNPLL, HNRNPM, HNRNPU, HNRNPUL2, HOMER1, HP1BP3, HPCAL1, HPRT1, HSD17B10, HSD17B12, HSD17B13, HSD17B4, HSD17B8, HSP90AA1, HSP90AB1, HSP90B1, HSPA13, HSPA1A, HSPA2, HSPA4, HSPA4L, HSPA5, HSPA8, HSPA9, HSPB1, HSPB8, HSPBP1, HSPD1, HSPE1, HSPG2, HSPH1, HTT, HUWE1, HYOU1, HYPK, IARS1, IARS2, IDE, IDH1, IDH2, IDH3A, IDH3B, IDH3G, IDI1, IFITM3, IGF2BP2, IGF2R, IKBKG, IL21, ILF2, ILF3, ILK, ILKAP, IMMT, IMPDH1, IMPDH2, INF2, INTS11, INTS4, IPO4, IPO5, IPO7, IPO9, IQGAP1, IQGAP2, ISCA1, ISCU, IST1, ISY1, ISYNA1, ITGA5, ITGB1, ITPA, ITPR3, IVD, JPT2, JUND, KARS1, KCNAB2, KCNMB3, KHSRP, KIF13B, KIF4A, KIF5B, KLC1, KLHL22, KMT2D, KPNA3, KPNA6, KPNB1, KRT1, KRT10, KRT14, KRT2, KRT9, KTN1, LAMB1, LAMC1, LAMP1, LAMTOR1, LAMTOR2, LAMTOR3, LAMTOR4, LAMTOR5, LANCL1, LAP3, LARP1, LARP4B, LARS1, LASP1, LCMT1, LDHA, LDHB, LDHC, LETM1, LGALS1, LGALS3, LGMN, LIG1, LILRA5, LIMA1, LIMS1, LMAN1, LMAN2, LMNA, LNPEP, LONP1, LPL, LRCH3, LRP1, LRPAP1, LRPPRC, LRRC47, LRRC59, LRRFIP1, LRRFIP2, LSG1, LSM1, LSM12, LSM2, LSM4, LSM5, LSM6, LTA4H, LUC7L2, LUC7L3, LYAR, LYPLA2, MACF1, MAGOHB, MAN2A1, MAN2C1, MANF, MAP1A, MAP1B, MAP1LC3B2, MAP2K1, MAP2K2, MAP4, MAPK1, MAPK3, MAPRE1, MARCHF5, MARS1, MAT2A, MBNL1, MCM2, MCM3, MCM4, MCM5, MCM6, MCM7, MCMBP, MCTS2, MDH1, MDH2, MDN1, ME2, MED18, MED4, MEMO1, MESD, METAP1, METAP2, MFN2, MGST1, MID2, MIX23, MLEC, MMUT, MNAT1, MOB1B, MOB4, MON1B, MOV10, MRI1, MRPL1, MRPL12, MRPL19, MRPL45, MRPS17, MRPS25, MRPS28, MRPS34, MRPS35, MSH2, MSN, MSRB3, MSTO1, MTA1, MTA2, MTAP, MTCH2, MTHFD1, MTHFD1L, MTHFD2, MTOR, MTPN, MTREX, MVP, MYADM, MYBBP1A, MYCBP, MYG1, MYH10, MYH11, MYH9, MYL12B, MYL6, MYO18A, MYO1C, MYO1E, MYO5A, MYO6, MYOF, NAA10, NAA15, NAA25, NAA50, NACA, NAE1, NAGK, NAMPT, NANS, NAP1L1, NAPA, NAPG, NAPRT, NARS1, NASP, NAT10, NAXE, NCAM1, NCAPG, NCAPH, NCBP1, NCEH1, NCKAP1, NCLN, NCS1, NDUFA6, NDUFAB1, NDUFAF7, NDUFS1, NDUFS3, NDUFS4, NDUFV1, NDUFV2, NEDD4, NEDD4L, NEDD8, NEK7, NELFA, NENF, NFKB1, NFKB2, NFS1, NFU1, NHERF1, NIBAN1, NIBAN2, NID1, NIPSNAP1, NIT2, NME1, NME2, NMT1, NOB1, NOMO2, NONO, NOP16, NOP2, NOP56, NOP58, NPEPPS, NPLOC4, NPM1, NPM3, NPTN, NRAS, NRBP1, NRDC, NSF, NSFL1C, NSUN2, NT5C2, NT5C3B, NTMT1, NUCKS1, NUCLEOLIN, NUDC, NUDCD1, NUDT12, NUDT21, NUF2, NUP107, NUP155, NUP205, NUP43, NUP62, NUP93, NUTF2, OCIAD1, OGDH, OGT, OLA1, OPA1, OR1M1, OSBP, OSBPL11, OSBPL2, OSBPL9, OSTF1, OTUB1, OXCT1, OXSR1, P3H1, P4HA1, P4HB, PA2G4, PABPC1, PABPC4, PABPN1, PAF1, PAFAH1B1, PAFAH1B2, PAFAH1B3, PAICS, PAIP1, PAK2, PALM, PAPSS1, PARK7, PARN, PARP1, PARVA, PARVB, PC, PCBP1, PCBP2, PCBP3, PCCA, PCED1B, PCID2, PCK2, PCLO, PCMT1, PCNA, PCNP, PCYT1A, PDAP1, PDCD10, PDCD5, PDCD6, PDCD6IP, PDHA1, PDHB, PDIA3, PDIA4, PDIA5, PDIA6, PDK3, PDLIM1, PDLIM5, PDLIM7, PDS5A, PEA15, PEBP1, PEPD, PES1, PEX19, PFAS, PFDN1, PFDN2, PFDN5, PFDN6, PFKL, PFKM, PFKP, PFN1, PFN2, PGAM1, PGD, PGK1, PGK2, PGLS, PGM1, PGM2, PGM3, PGP, PGRMC1, PHB1, PHB2, PHF5A, PHGDH, PHYHIP, PICALM, PIK3R4, PIN1, PISD, PITPNA, PITPNB, PITRM1, PKM, PKN1, PLA2G15, PLA2G4A, PLAA, PLCG1, PLCH1, PLD3, PLEC, PLEKHA7, PLIN3, PLIN4, PLOD1, PLPBP, PLRG1, PLS3, PLXNB2, PMM2, PMPCA, PMPCB, PNP, PNPLA6, PNPT1, POFUT1, POFUT4, POGLUT1, POGLUT3, POLD1, POLD2, POLE3, POLR1C, POLR2A, POLR2B, POLR2E, POLR3B, POMP, POTEJ, PPA1, PPAT, PPFIA2, PPIA, PPIB, PPIC, PPID, PPIF, PPIH, PPIL3, PPIL4, PPIP5K2, PPM1G, PPME1, PPP1CA, PPP1R12A, PPP1R7, PPP2CB, PPP2R1A, PPP2R1B, PPP2R2A, PPP2R5D, PPP2R5E, PPP3CA, PPP3CB, PPP4R2, PPP4R3A, PPP5C, PPP6C, PPP6R3, PRDX1, PRDX2, PRDX3, PRDX4, PRDX5, PRDX6, PREP, PRKAA1, PRKAB1, PRKACA, PRKAR1A, PRKAR2B, PRKCA, PRKCI, PRKCQ, PRKCSH, PRKRA, PRMT1, PRMT5, PRPF18, PRPF19, PRPF38B, PRPF4, PRPF6, PRPF8, PRPS1, PRPS2, PRPSAP1, PRRC2A, PRRC2C, PSAP, PSAT1, PSIP1, PSMA1, PSMA2, PSMA3, PSMA4, PSMA5, PSMA6, PSMA7, PSMB1, PSMB2, PSMB3, PSMB4, PSMB5, PSMB6, PSMB7, PSMC1, PSMC2, PSMC3, PSMC4, PSMC5, PSMC6, PSMD1, PSMD10, PSMD11, PSMD12, PSMD13, PSMD14, PSMD2, PSMD3, PSMD4, PSMD5, PSMD6, PSMD7, PSMD8, PSMD9, PSME1, PSME2, PSME3, PSME4, PSMF1, PSMG3, PSPC1, PSPH, PTBP1, PTBP3, PTCD3, PTGES3, PTGFRN, PTGR1, PTK2, PTMA, PTP4A2, PTPN11, PTRH2, PUF60, PUM1, PURB, PUS7, PXDN, PXN, PYCR1, PYCR3, PYGB, PYGL, QARS1, QDPR, QKI, RAB10, RAB11B, RAB11FIP1, RAB14, RAB18, RAB1A, RAB1B, RAB21, RAB2A, RAB34, RAB35, RAB5C, RAB6A, RAB7A, RABIF, RAC1, RACK1, RAD23B, RAD54L2, RAE1, RAI14, RALA, RALB, RAN, RANBP1, RANBP2, RANBP3, RANGAP1, RAP1A, RAP1B, RAP1GDS1, RARS1, RASA1, RAVER1, RBBP4, RBBP5, RBBP7, RBM10, RBM12, RBM14, RBM25, RBM28, RBM39, RBM42, RBMX, RBP3, RBPMS, RBX1, RCC2, RCN1, RCN2, RCN3, RDX, REEP5, RELA, REPS1, RER1, REXO2, RFC2, RFC4, RFC5, RHEB, RHOA, RHOG, RING1, RIOX2, RNASEH2B, RNF126, RNF144A, RNMT, RNPEP, RO60, ROCK2, ROGDI, RP2, RPA1, RPA2, RPEL1, RPIA, RPL10, RPL10A, RPL11, RPL12, RPL13, RPL13A, RPL14, RPL15, RPL17, RPL18, RPL18A, RPL19, RPL21, RPL22, RPL23, RPL23A, RPL24, RPL26, RPL27, RPL27A, RPL28, RPL3, RPL30, RPL31, RPL32, RPL34, RPL35, RPL35A, RPL36, RPL36A, RPL37A, RPL38, RPL39, RPL4, RPL5, RPL6, RPL7, RPL7A, RPL8, RPLP0, RPLP1, RPLP2, RPN1, RPN2, RPP30, RPRD1B, RPS10, RPS11, RPS12, RPS13, RPS14, RPS15, RPS15A, RPS16, RPS17, RPS18, RPS19, RPS2, RPS20, RPS21, RPS23, RPS24, RPS25, RPS26, RPS27, RPS27A, RPS27L, RPS28, RPS29, RPS3, RPS3A, RPS4X, RPS5, RPS6, RPS6KA3, RPS7, RPS8, RPS9, RPSA, RPTOR, RRAGD, RRAS2, RRBP1, RRM1, RRP12, RSU1, RTCB, RTN3, RTRAF, RTTN, RUNX1, RUVBL1, RUVBL2, S100A10, S100A11, S100A13, S100A4, S100A6, SAC3D1, SACM1L, SACS, SAE1, SAMHD1, SAP18, SAR1A, SARNP, SARS1, SART1, SART3, SAT2, SCAF8, SCAMP3, SCARB2, SCFD1, SCOC, SCP2, SCPEP1, SCRIB, SCYL1, SDF2L1, SDHA, SDHAF2, SDHB, SDHD, SEC11A, SEC13, SEC22B, SEC23A, SEC23B, SEC23IP, SEC24A, SEC24B, SEC24C, SEC24D, SEC31A, SEC61A1, SEC61B, SEC62, SEC63, SEH1L, SEL1L, SEL1L3, SEPHS1, SEPHS2, SEPTIN11, SEPTIN2, SEPTIN5, SEPTIN6, SEPTIN7, SEPTIN8, SEPTIN9, SERBP1, SERPINB1, SERPINH1, SET, SETD3, SF3A1, SF3A2, SF3A3, SF3B1, SF3B2, SF3B3, SF3B5, SFPQ, SGTA, SH3BGRL, SH3GL1, SH3GLB1, SH3GLB2, SHC1, SHMT1, SHMT2, SIGMAR1, SIN3A, SKIC8, SKP1, SLC16A1, SLC25A1, SLC25A12, SLC25A17, SLC25A20, SLC25A3, SLC25A5, SLC25A6, SLC2A1, SLC30A1, SLC3A2, SLC9A2, SMAP2, SMARCA4, SMARCA5, SMARCC2, SMARCE1, SMC1A, SMC2, SMC3, SMC4, SMCHD1, SMU1, SND1, SNF8, SNRNP200, SNRNP40, SNRNP70, SNRPA, SNRPA1, SNRPB, SNRPC, SNRPD1, SNRPD2, SNRPD3, SNRPF, SNTB2, SNU13, SNX1, SNX12, SNX2, SNX27, SNX3, SNX33, SNX4, SNX5, SNX6, SOD2, SPAG9, SPATA31F3, SPCS2, SPCS3, SPRR1B, SPTAN1, SPTBN1, SRC, SRI, SRM, SRP54, SRP68, SRP72, SRPK1, SRPRA, SRPRB, SRRM1, SRRM2, SRRT, SRSF1, SRSF11, SRSF2, SRSF3, SRSF5, SRSF6, SRSF7, SRXN1, SSB, SSR1, SSR3, SSRP1, ST13, STAM, STAM2, STAT3, STAT6, STAU1, STIM1, STIP1, STK10, STK24, STK3, STK38, STK39, STMN1, STRAP, STRN, STT3A, STUB1, STX12, STX4, STX5, STX6, SUB1, SUCLG1, SUCLG2, SUGT1, SUMF2, SUMO2, SUPT16H, SUPT4H1, SUPT5H, SUPT6H, SURF4, SWAP70, SYNCRIP, SYNJ2BP, SYPL1, SYTL5, TACC1, TAGLN2, TALDO1, TANC2, TARDBP, TARS1, TARS3, TAX1BP3, TBC1D13, TBC1D15, TBCA, TBCD, TBCEL, TBL1X, TBL2, TCERG1, TCP1, TECR, TFRC, TGM2, THOP1, THRAP3, THUMPD1, TIAL1, TIMM13, TIMM44, TIMM50, TIMM8A, TIMM9, TJP1, TJP2, TKFC, TKT, TLK2, TLN1, TLN2, TM6SF2, TM9SF2, TM9SF3, TMCO1, TMED10, TMED4, TMED7, TMED9, TMEM258, TMEM263, TMEM33, TMEM43, TMLHE, TMOD2, TMOD3, TMSB10, TMSB4X, TMX1, TMX3, TMX4, TNPO1, TNPO2, TNPO3, TNS1, TOMM34, TOMM40, TOMM70, TOP1, TOP2A, TPD52L2, TPI1, TPM3, TPM4, TPP1, TPP2, TPT1, TRABD, TRAP1, TRAPPC3, TRIM28, TRIM47, TRIOBP, TRIP13, TRMT112, TRMT1L, TRMT2A, TRNT1, TSC22D1, TSFM, TSG101, TSLIG1, TSLIG3A, TSN, TST, TTC1, TTLL12, TTN, TUBA1A, TUBA1B, TUBAL3, TUBB, TUBB3, TUBB4B, TUBB6, TUBG1, TUFM, TWF1, TWF2, TWSG1, TXLNA, TXN, TXNDC12, TXNDC5, TXNL1, TXNRD1, TYMS, U2AF1, U2AF2, U2SURP, UAP1, UAP1L1, UBA1, UBA2, UBA3, UBA6, UBAP2L, UBE2C, UBE2G1, UBE2I, UBE2K, UBE2L3, UBE2M, UBE2N, UBE2O, UBE2R2, UBE2V1, UBE2Z, UBE3A, UBE3C, UBE3D, UBE4A, UBE4B, UBL4A, UBP1, UBQLN1, UBQLN2, UBR4, UBTF, UBXN1, UBXN7, UCHL3, UCHL5, UCKL1, UFD1, UFM1, UGDH, UGGT1, UGP2, UMPS, UNC45A, UPF1, UPRT, UQCRC1, UQCRQ, USO1, USP10, USP14, USP15, USP24, USP25, USP39, USP47, USP5, USP7, USP9X, UTP25, UTRN, UVRAG, VAC14, VAMP3, VAPA, VAPB, VARS1, VAT1, VBP1, VCL, VCP, VDAC1, VDAC2, VIM, VKORC1, VKORC1L1, VPS16, VPS25, VPS26A, VPS26B, VPS29, VPS33A, VPS35, VPS36, VPS45, VPS51, VTA1, VWA5A, VWA8, WAC, WARS1, WASF1, WASL, WBP11, WBP2, WDHD1, WDR1, WDR12, WDR26, WDR44, WDR5, WDR81, WDR82, WFS1, WIPI2, WRNIP1, XAB2, XPNPEP1, XPO1, XPO4, XPO7, XPOT, XRN2, YAP1, YARS1, YBX1, YES1, YKT6, YTHDF1, YTHDF2, YWHAB, YWHAE, YWHAG, YWHAH, YWHAQ, YWHAZ, ZBTB21, ZC3H15, ZMPSTE24, ZNF207
Column: aging-16-205713-s004.xlsx-Proteins-Unnamed_1

Paper: PMC11087107
